Paper: PMC6567386
Source: Rummagene, which extracts columns of genes from supplementary tables. Genes are given as human symbols even where the study used another organism, and not in the table's order.

Column: 12916_2019_1342_MOESM1_ESM.docx-0-Gene
Caption: impact of implementation of preemptive testing for a panel consisting of 8 genes (CYP2C9, CYP2C**1**)  Overview of tested PGx variants. Description of data: An overview of the PGx variants included in the panel used in the Implementation of Pharmacogenetics into Primary Care Project (IP3) study. (DOCX 16 kb)
Genes (8): CYP2C19, CYP2C9, CYP2D6, CYP3A5, DPYD, SLCO1B1, TPMT, VKORC1
